Paper: PMC4122618
Source: Rummagene, which extracts columns of genes from supplementary tables. Genes are given as human symbols even where the study used another organism, and not in the table's order.

Column: v1.xml-Table_3-hugo; v1.xml-Table_3-Unnamed_23
Genes (18): ATXN2, BAZ1B, BCL7B, FTO, GCKR, HECTD4, LPL, MACF1, MLXIPL, NELFE, PDXDC1, PTPN11, SKIC2, SLC39A8, TBL2, TOMM40, WHR1, ZNF664

Column: v1.xml-Table_4-Gene
Genes (21): ATXN2, BCL7B, FTO, GCKR, GRB14, HECTD4, LPL, MACF1, MC4R, MLXIPL, NELFE, PDXDC1, PTPN11, SKIC2, SLC39A8, TBL2, TFAP2B, TOMM40, TRIB1, WHR1, ZNF664
